Gene lists read by software from the paper's tables and supplementary files (Rummagene). Names were converted to human gene symbols, whatever the organism studied; row order is not kept.

Genes (486): ABCC1, ABCC5, ABHD12, ACADSB, ACO1, ACOT1, ACSF2, ACSL1, ACSL3, ACSL4, ACVR1B, ADAM23, ADAMTS13, ADIPOQ, AEBP2, AGPAT3, AGPS, AHCY, AIFM2, AKR1C1, AKR1C2, AKR1C3, AKT1S1, ALB, ALDH3A2, ALOX12, ALOX12B, ALOX15, ALOX15B, ALOX5, ALOXE3, AMN, ANGPTL7, ANO6, AQP3, AQP5, AQP8, AR, ARF6, ARRDC3, ASAH2, ASNS, ATF2, ATF3, ATF4, ATG13, ATG16L1, ATG3, ATG4D, ATG5, ATG7, ATM, ATP5MC3, ATP6V1G2, AURKA, BACH1, BAP1, BCAT2, BECN1, BEX1, BID, BMAL1, BNIP3, BRD2, BRD3, BRD4, BRD7, BRDT, BRPF1, CA9, CAMKK2, CAPG, CARS1, CAV1, CBR1, CBS, CCDC6, CD44, CD82, CDC25A, CDCA3, CDH1, CDKN1A, CDKN2A, CDO1, CEBPG, CFL1, CGAS, CHAC1, CHMP1A, CHMP5, CHMP6, CHP1, CIRBP, CISD1, CISD2, CISD3, CLTRN, COPZ1, COX4I2, CP, CPEB1, CREB1, CREB3, CREB5, CS, CTSB, CXCL2, CYB5R1, CYBB, CYGB, CYP4F8, DAZAP1, DCAF7, DDIT3, DDIT4, DDR2, DECR1, DHODH, DLD, DNAJB6, DPEP1, DPP4, DRD4, DRD5, DUOX1, DUOX2, DUSP1, ECH1, EGFR, EGLN2, EGR1, EIF2AK4, EIF2S1, ELAVL1, ELOVL5, EMC2, ENO3, ENPP2, EPAS1, ETV4, EZH2, FABP4, FADS1, FADS2, FANCD2, FAR1, FBXW7, FGF21, FH, FLT3, FNDC5, FOXO4, FTH1, FTL, FTMT, FURIN, FXN, FZD7, G6PD, GABARAPL1, GABARAPL2, GABPB1, GALNT14, GCH1, GCLC, GDF15, GJA1, GLRX5, GLS2, GOT1, GPAT4, GPT2, GPX2, GPX4, GRIA3, GSK3B, GSTM1, GSTZ1, HAMP, HBA1, HCAR1, HDDC3, HELLS, HERPUD1, HIC1, HIF1A, HILPDA, HMGB1, HMOX1, HNF4A, HRAS, HSD17B11, HSF1, HSPA5, HSPB1, IDH1, IDH2, IDO1, IFNA1, IFNA10, IFNA13, IFNA14, IFNA16, IFNA17, IFNA2, IFNA21, IFNA4, IFNA5, IFNA6, IFNA7, IFNA8, IFNG, IL1B, IL33, IL6, INTS2, IREB2, ISCU, JDP2, JUN, KDM3B, KDM4A, KDM5A, KDM5C, KDM6B, KEAP1, KIF20A, KLF2, KLHDC3, KLHL24, KMT2D, KRAS, LAMP2, LCE2C, LCN2, LGMN, LIFR, LIG3, LONP1, LPCAT3, LPIN1, LRRFIP1, LURAP1L, LYRM1, MAFG, MAP1LC3A, MAP3K11, MAP3K14, MAP3K5, MAPK1, MAPK14, MAPK3, MAPK8, MAPK9, MAPKAP1, MARCHF5, MDM2, MDM4, MEF2C, METTL14, MFN2, MGST1, MIB1, MIB2, MICU1, MIOX, MLLT1, MLST8, MMD, MMP13, MPC1, MS4A15, MT1G, MT3, MTCH1, MTDH, MTF1, MTOR, MUC1, MYB, MYCN, NCF2, NCOA3, NCOA4, NDRG1, NEDD4, NEDD4L, NF2, NFE2L2, NFS1, NGB, NNMT, NOS2, NOX1, NOX3, NOX4, NOX5, NQO1, NR1D1, NR1D2, NR4A1, NR5A2, NRAS, NT5DC2, NUPR1, OSBPL9, OTUB1, OXSR1, P4HB, PANX1, PANX2, PAQR3, PARK7, PARP1, PARP10, PARP11, PARP12, PARP14, PARP15, PARP16, PARP2, PARP3, PARP4, PARP6, PARP8, PARP9, PCK2, PDK4, PDSS2, PEBP1, PEDS1, PEX10, PEX12, PEX2, PEX3, PEX6, PGD, PGRMC1, PHF21A, PHKG2, PIEZO1, PIK3CA, PIR, PLA2G6, PLIN2, PLIN4, PML, POM121L12, POR, PPARA, PPARD, PPARG, PPP1R13L, PRDX1, PRDX6, PRKAA1, PRKAA2, PRKCA, PROK2, PROM2, PRR5, PSAT1, PTEN, PTGS2, PTPN18, PTPN6, QSOX1, RARRES2, RB1, RBMS1, RELA, RGS4, RICTOR, RIPK1, RPL8, RPTOR, RRM2, SAT1, SCD, SCP2, SELENOS, SENP1, SESN2, SETD1B, SIAH2, SIRT1, SIRT2, SIRT3, SIRT6, SLC11A2, SLC16A1, SLC1A4, SLC1A5, SLC25A28, SLC2A1, SLC2A12, SLC2A14, SLC2A3, SLC2A6, SLC2A8, SLC38A1, SLC39A14, SLC39A7, SLC3A2, SLC40A1, SLC7A11, SLC7A5, SMAD7, SMG9, SMPD1, SNCA, SNX4, SNX5, SOCS1, SOX2, SP1, SQSTM1, SRC, SREBF1, SREBF2, SRSF9, SRXN1, STAT3, STEAP3, STING1, STK11, STMN1, SUV39H1, TAFAZZIN, TBK1, TERT, TF, TFAM, TFAP2A, TFAP2C, TFR2, TFRC, TGFB1, TGFBR1, TIMM9, TIMP1, TLR4, TMBIM4, TMSB4X, TMSB4Y, TNFAIP3, TOR2A, TP53, TP63, TRIB2, TRIB3, TRIM21, TRIM26, TRIM46, TSC1, TSC22D3, TTPA, TUBE1, TXN, TXNIP, TXNRD1, TYRO3, UBC, ULK1, ULK2, USP11, USP35, USP7, VCP, VDAC2, VDR, VEGFA, VLDLR, WIPI1, WIPI2, WWTR1, XBP1, YAP1, YTHDC2, YWHAE, YY1AP1, ZEB1, ZFP36, ZFP69B, ZNF419
Column: pone.0307013.s003.xlsx-ferroptosis_gene_symbol-ferroptosis_gene_symbol

Genes (27): ATP7A, ATP7B, CDK5RAP1, CDKN2A, CISD1, DLAT, DLD, DNA2, ELP3, ETFDH, FDX1, GLRX5, GLS, HSPA1A, HSPA1B, ISCA2, LIAS, LIPT1, MTF1, NTHL1, PDHA1, PDHB, POLD1, POLE, PPAT, RTEL1, SLC31A1
Column: pone.0307013.s003.xlsx-cuproptosis_gene_symbol-cuproptosis_gene_symbol

Genes (26): AIM2, ASGR2, BTN2A2, CCL1, CCR2, CD1B, CD209, CD8B, CDC14A, CHI3L2, CSF3R, DUSP4, FOXP3, ICOS, IFNG, IL17A, IL3RA, IL5RA, ITM2C, KIR3DL2, KLRD1, MARCO, MS4A1, PMCH, PRG2, TARP
Column: pone.0307013.s004.xlsx-Immune_cell_gene_set-Unnamed_1

Genes (26): AHI1, ATM, BIRC3, CCL17, CD101, CD14, CD38, CD8A, CFP, CLEC4C, CTSG, CXCL13, CXCL5, CYP4F3, EBI3, EZR, IL12RB2, IL17RA, KCNH2, KLRF1, LRBA, LTA, RRAD, SPON2, TCL1A, VASH1
Column: pone.0307013.s004.xlsx-Immune_cell_gene_set-Unnamed_2

Genes (26): APBB2, ASGR1, BRIP1, CD109, CD2, CXCR3, F13A1, GDPD5, GNLY, HLA-DOB, HSD11B1, IDO1, ITM2A, KIR2DL3, MYO7A, PF4, PTGIS, RORC, SCG5, THEMIS2, TKTL1, TMPRSS6, TPSAB1, USP9Y, XCL1, ZNF747
Column: pone.0307013.s004.xlsx-Immune_cell_gene_set-Unnamed_3

Genes (27): ADGRE1, C2CD4A, CCL13, CCL20, CCR2, CD160, CD1D, CD1E, CD86, CHGB, CNPY3, CTSC, CTSW, CXCR6, DOK5, FAM111A, FPR2, GLYR1, GZMB, LAMP3, PCNX1, PLA2G6, PNOC, PRR5, SLC18A2, SULT1C2, XCL1
Column: pone.0307013.s004.xlsx-Immune_cell_gene_set-Unnamed_4

Genes (27): ATM, C2CD4B, CCL22, CCL4, CCR3, CNPY4, CXCR4, EVI5, FEZ1, ICA1, ICOS, IL12RB2, IRF7, KCNJ15, KIR3DS1, KLRB1, LAPTM4B, MEFV, MMP12, MS4A2, MSR1, OAS3, PHF10, SF1, TRAPPC9, UPK3A, XCL2
Column: pone.0307013.s004.xlsx-Immune_cell_gene_set-Unnamed_5

Genes (26): ACACB, ACP5, ACTG1, APOD, CA2, CCL5, CD19, CD83, CPA3, CREB1, CTSK, F5, FABP4, FCGR2A, FOXJ1, FOXP1, HEY1, IL26, IRF8, KIR3DL1, KLRK1, LIME1, MME, NUP107, PPFIBP2, TFRC
Column: pone.0307013.s004.xlsx-Immune_cell_gene_set-Unnamed_6

Genes (26): ABCD1, ANXA5, AQP9, CCNB1, CDK5R1, CLEC10A, CR2, CRTC2, DNAJB1, DRC2, FCGR2B, FLI1, KLF12, LILRA4, MADD, MB, NKG7, NPR1, PTGDS, RNF145, SEC24C, SLC30A5, THBS1, TIGIT, TPSB2, ZBTB32
Column: pone.0307013.s004.xlsx-Immune_cell_gene_set-Unnamed_7

Genes (23): ARHGAP8, ATP6V1B2, BTN3A2, C1QC, CCR7, CD38, CEACAM3, COLEC12, CRTC3, CXCR2, FCGR3A, GALC, GZMH, KLRD1, NAP1L4, NEIL3, NETO2, PHEX, PMEPA1, ST3GAL1, ST8SIA1, SYT17, TBC1D5
Column: pone.0307013.s004.xlsx-Immune_cell_gene_set-Unnamed_8

Genes (25): ADAT2, BATF, C1orf54, CAPG, CFL1, CSF2, DDX17, DUSP2, FCGR3B, FCRL2, FERMT3, GATA2, GPC4, GSTA4, GZMM, IL17C, IL21R, INPP4B, IRF4, MCM3AP, MPPED1, MS4A6A, PDCD1, PLD4, SIGIRR
Column: pone.0307013.s004.xlsx-Immune_cell_gene_set-Unnamed_9

Genes (27): AKT3, ASF1A, BLK, CARD8, CASP8, CCL3L3, CHST2, CLC, CTLA4, CTNS, CXCR5, DAZAP2, DYSF, ESCO2, GPSM3, HDC, IL17F, KIR3DL3, KLRC1, MUC3B, PCOLCE2, PHEX, PRKCQ, PTCRA, SLC16A7, TBXA2R, ZBTB16
Column: pone.0307013.s004.xlsx-Immune_cell_gene_set-Unnamed_10

Genes (27): ABAT, CBX6, CCL18, CD207, CD70, CDC5L, CHIT1, COCH, CTBS, CTLA4, ELAPOR1, ETS1, EWSR1, FCAR, FCRL5, FRYL, FUT4, GUCA1A, H1-2, IL17RC, IL18BP, KIR2DS5, KMT2A, RUNX3, SMAD2, SRSF7, VWA5A
Column: pone.0307013.s004.xlsx-Immune_cell_gene_set-Unnamed_11

Genes (25): ANOS1, APBA2, APOL3, CARD9, CD209, CD302, CEACAM3, CENPF, CYSLTR2, DAB2, DPP4, EXO1, ICAM2, IL17RE, IL4R, KIR2DS2, NFE2L3, OSBPL10, PCM1, PVALB, SIGLEC6, SIRPG, SMCO4, SRSF10, TBCD
Column: pone.0307013.s004.xlsx-Immune_cell_gene_set-Unnamed_12

Genes (24): ABCG2, ANK1, ATP5F1B, C5orf15, CD33, CLEC5A, DDX17, EGFL6, ELANE, EXOC6, FUT5, GTF3C1, HAUS3, HIVEP2, HRH4, IL23A, IL32, ITGAL, LIMA1, LPXN, NFATC4, RORA, RPA1, TSHR
Column: pone.0307013.s004.xlsx-Immune_cell_gene_set-Unnamed_13

Genes (27): ADCY1, APBA2, ATP5MG, BST2, CD1A, CD36, CDHR1, CMA1, FGF18, HIGD1A, HPSE, IARS1, IL1R2, IL2RG, ILDR1, ITGAM, KIR2DS1, LAMP2, LDLRAD4, LEPROTL1, LTK, MARCKSL1, ME1, PHC3, RNASE2, TNFRSF17, UBE2L3
Column: pone.0307013.s004.xlsx-Immune_cell_gene_set-Unnamed_14

Genes (22): ABCB4, ANP32B, ATP6V1A, CAT, CCL5, CDK5, DCAF12, DNASE2B, DUSP5, ICOS, IDH3A, ITK, LILRB5, LONRF3, MBP, MRC2, NFATC3, PARVG, PPARG, S1PR5, TOX, ZFP36L2
Column: pone.0307013.s004.xlsx-Immune_cell_gene_set-Unnamed_15

Genes (23): BCL2L1, BLNK, CCL7, CREB5, CYP27A1, DDX50, DUSP2, DYNLL1, GADD45A, HSDL2, IL10RB, KIF11, KLRG1, LAIR2, LCK, LRP8, MAGED1, MLPH, MMP15, PSAP, RAP1GAP, SH2D6, SLC7A10
Column: pone.0307013.s004.xlsx-Immune_cell_gene_set-Unnamed_16

Genes (26): ADCYAP1, BORA, C1QB, DDX55, FN1, GLDC, GPR137B, GZMA, HSPA4, HTATIP2, IL22, KAT6A, KLRF1, KNTC1, NUCB2, PNPLA6, PTGER2, S100A12, SLC7A8, SMAD1, SNRPD1, SPN, SYNJ1, TIMM8A, TNIP2, TRAF3IP3
Column: pone.0307013.s004.xlsx-Immune_cell_gene_set-Unnamed_17

Genes (24): ABCA1, ATF7IP, CD163, CD86, DGKI, DYRK2, FKBP1A, GSTT1, HSPB6, LGALS1, MEF2C, MICAL2, NUF2, OFD1, POMT1, PPP2R5C, PSMD4, PTGES2, SLC24A3, SNURF, THBS4, TMBIM6, TNFRSF10C, ZEB1
Column: pone.0307013.s004.xlsx-Immune_cell_gene_set-Unnamed_18

Genes (23): ABCB1, CALB2, CCL4, DHFR, GM2A, HDGFL2, ISM2, MAL, MAPK7, OGT, PASK, PQBP1, PRC1, PRX, PTGDR2, REPS1, RPL37A, S100A8, SLC22A4, SLC25A12, SPCS3, TIGIT, ZNF609
Column: pone.0307013.s004.xlsx-Immune_cell_gene_set-Unnamed_19

Genes (23): ADAMTS12, ATF2, CCNA1, CCR8, FZD2, FZR1, GGT1, ITIH2, KBTBD11, KIT, KLHL7, KRT86, LILRB1, MRTFB, NOTCH3, PDIA4, PSAT1, PSPC1, S100A9, SCARB2, TECPR2, TEX264, WDHD1
Column: pone.0307013.s004.xlsx-Immune_cell_gene_set-Unnamed_20

Genes (24): AKR7A3, ANK1, BCAT1, BIRC5, CD28, CEACAM8, CSF1R, DOK2, HES1, IKZF1, KDM4C, KRT80, LRRN3, LTA, MLST8, PTPN13, RGS1, RPP38, SERTAD2, SLC25A37, SPIB, TAL1, THUMPD1, ZNF205
Column: pone.0307013.s004.xlsx-Immune_cell_gene_set-Unnamed_21

Genes (22): ABCC4, ABHD2, ANKRD22, BCL11A, BST1, CD6, ELMOD3, GOLGA8A, GPRC5C, HNRNPH1, HS3ST2, KCNK5, KIR2DS4, LAMC1, NOS2, RAI14, RTKN2, SIRPA, SLC35F2, SLC39A14, SYNGR3, VAMP2
Column: pone.0307013.s004.xlsx-Immune_cell_gene_set-Unnamed_22

Genes (23): ATP9A, B3GALT2, CD4, CH25H, COL8A2, CRISPLD2, ENTPD5, GNG7, GRIN1, HELLS, IL21R, KIRREL3, LCORL, PAG1, PPM1H, SAMSN1, SRA1, STX16, TIPARP, TMED2, ZNF528, ZNF764, ZNF91
Column: pone.0307013.s004.xlsx-Immune_cell_gene_set-Unnamed_23

Genes (21): AHCYL1, APOE, BTG3, CAMTA1, CYLD, ENG, G0S2, HLA-E, LAX1, LIMA1, LMAN2L, LMNB1, MAF, MAOB, MAPRE3, METTL21A, SDCBP, SELL, SMPD3, TNFRSF6B, ZNF22
Column: pone.0307013.s004.xlsx-Immune_cell_gene_set-Unnamed_24

Genes (20): BCL2, CCR9, CD72, CDC25C, CHI3L1, FCAR, HPGD, MYO15B, MYO6, NFATC2IP, PLEK, PORCN, SIGLEC5, SLC26A6, SNRPN, SOCS2, TMC6, TOGARAM2, TRAT1, TREM1
Column: pone.0307013.s004.xlsx-Immune_cell_gene_set-Unnamed_25

Genes (20): ABHD3, ATG7, BLVRB, CD40, CDC7, CLIC2, ETV7, FLT3LG, HBEGF, IGF1, MICAL3, MICB, MPL, PIK3CD, PSMC4, SCG2, SIRPG, TGIF1, TRAF3IP3, TREML1
Column: pone.0307013.s004.xlsx-Immune_cell_gene_set-Unnamed_26

Genes (22): AHNAK, ATL2, BACH2, BCL2L1, CD84, CDKN2AIP, COX7A2L, FABP1, GATA3, ITGA2B, KIR2DL1, MGAM, NEFL, NUDT9, PTGDR2, PTGS1, RHOA, RRP12, SGCB, SLAMF1, THADA, UPP1
Column: pone.0307013.s004.xlsx-Immune_cell_gene_set-Unnamed_27

Genes (20): ALPL, ASB2, CCR9, CD101, CEACAM8, CREB3L4, FABP5, FDX1, GABARAP, IFT80, KIR2DL3, MAGEH1, PDLIM4, POLR2J2, PREP, RRAGB, SLC25A37, TBX21, TSC22D3, XCL1
Column: pone.0307013.s004.xlsx-Immune_cell_gene_set-Unnamed_28

Genes (18): ACSL4, AQP3, B3GAT1, CSF1, CSRP2, DCSTAMP, FADD, FPR1, GPR171, GPX1, KIR3DL1, MPO, MS4A4A, QRSL1, RCOR3, STAT4, TBCC, TNFSF14
Column: pone.0307013.s004.xlsx-Immune_cell_gene_set-Unnamed_29

Genes (19): ADAM8, CD93, CHRNA6, CSNK2A2, DAPK1, DTNB, EPN2, KIR3DL2, KRT23, LDB3, MFAP3L, NR0B1, PGGHG, RBM3, SGMS1, SH3TC1, TACSTD2, TREML4, XCL2
Column: pone.0307013.s004.xlsx-Immune_cell_gene_set-Unnamed_30

Genes (18): ABT1, ADARB1, AHCYL2, BATF, BMI1, CD1C, CSTA, DLC1, EMP1, H4C12, HLA-DQA1, MINPP1, NCR1, PDE4B, PROK2, TBX21, TRMO, VNN2
Column: pone.0307013.s004.xlsx-Immune_cell_gene_set-Unnamed_31

Genes (20): ACADM, ADAMTS3, ALCAM, BZW2, CD2, CSTB, CYBB, DNAJC12, FOSL1, IFT38, LAX1, LILRB2, PPP4R3A, RALB, RPS24, SCN3A, SIAH1, STK39, TMEM259, XPO6
Column: pone.0307013.s004.xlsx-Immune_cell_gene_set-Unnamed_32

Genes (20): ADPRH, AHCYL1, ARHGAP15, B3GALNT1, CAMLG, CD53, CD63, CD68, CLEC4C, CTPS1, CXCR5, DOCK9, DUSP6, EVI2B, GIPR, RETNLB, RPS7, SLC15A2, TCTN2, TSLP
Column: pone.0307013.s004.xlsx-Immune_cell_gene_set-Unnamed_33

Genes (17): ALDH1A2, BANK1, BBS12, BCL6, COL4A1, CPM, CTSD, GNAI1, HSD17B11, KLHL6, PPP1R2, RNF141, RPS9, SLC7A7, TINAGL1, TNFAIP2, TNFRSF4
Column: pone.0307013.s004.xlsx-Immune_cell_gene_set-Unnamed_34

Genes (20): ALDH3A2, ANKRD10, BST1, BTLA, CD200, CREBZF, CYLD, DBNL, FCN1, FST, FUCA1, IGFBP5, IRAG2, KDM6B, LAMP3, SEC14L1, SLAMF6, SPP1, TLE5, UBD
Column: pone.0307013.s004.xlsx-Immune_cell_gene_set-Unnamed_35

Genes (20): ACTR3, ALDH1B1, ALDH9A1, CCL13, CD151, CD274, CD40, CD79A, CD83, CEP68, ELMO2, FOSB, FTL, GATA2, GPNMB, KLF9, MEGF9, MSRB1, NRP2, TREM2
Column: pone.0307013.s004.xlsx-Immune_cell_gene_set-Unnamed_36

Genes (19): ALOX15, CASP1, CD47, CD79B, CD84, EMP3, FYN, GMPR, GPR183, HS3ST2, HSPA6, MNDA, NCR1, OSBPL1A, PRF1, RAB1A, SIT1, TXK, UBASH3A
Column: pone.0307013.s004.xlsx-Immune_cell_gene_set-Unnamed_37

Genes (19): ACAP1, AMT, CD300LF, CD48, FCRL1, FGF2, GLIPR1, HDC, ITGA9, KLRC1, LGMN, LY75, NLRP12, NR4A3, PDE4B, SLA, SLC7A6, TNFRSF4, YBX2
Column: pone.0307013.s004.xlsx-Immune_cell_gene_set-Unnamed_38

Genes (19): ABTB1, APOL3, ARL1, CCDC88A, CD52, CD79A, FCRL3, FYB1, GPR18, GSS, HEY1, HLA-DQA2, KLRF1, MMP9, NPTN, PADI4, PHLDA1, RNASE3, ST3GAL6
Column: pone.0307013.s004.xlsx-Immune_cell_gene_set-Unnamed_39

Genes (19): AKT3, ARHGAP10, ATIC, CD247, CD53, CEBPA, CLEC1A, DEPDC5, HOXA1, HVCN1, IFITM2, KLHL21, MAP3K1, PLA2G4A, S100A4, SELL, SIGLEC5, SSTR3, TM4SF19
Column: pone.0307013.s004.xlsx-Immune_cell_gene_set-Unnamed_40

Genes (18): ADA2, AIF1, ATP10D, ATP5F1A, AXL, CD59, GRSF1, HS2ST1, ITGB1, LCP2, PDE6C, PHRF1, RAB27B, RALGPS2, SIGLEC8, SLAMF9, THBD, TRANK1
Column: pone.0307013.s004.xlsx-Immune_cell_gene_set-Unnamed_41

Genes (16): ADAM28, BST2, C3AR1, CAPZA1, CCL1, CD3D, CD6, CDA, CLEC10A, CSF2RB, HS3ST1, ITGB2, PDPN, PKD2L2, RBMS3, SLC6A4
Column: pone.0307013.s004.xlsx-Immune_cell_gene_set-Unnamed_42

Genes (16): BCL11B, CCL14, CCR5, CD180, CD27, CD68, CDH2, CHST15, CLEC4A, GPR65, KLF5, LILRA5, PTGS2, RNF125, TMEM184C, VCAM1
Column: pone.0307013.s004.xlsx-Immune_cell_gene_set-Unnamed_43

Genes (16): ADGRE1, AKNA, APOBEC3A, CCL23, CD160, CD7, CDH3, CRTAM, CSF1R, EGR3, LSP1, NDFIP2, P2RY14, RDX, SH2D1A, TMPRSS3
Column: pone.0307013.s004.xlsx-Immune_cell_gene_set-Unnamed_44

Genes (14): ARHGAP25, CASP5, CCL26, CD55, CD96, CSF2RA, CTSS, DACH1, FYB1, MYL6B, NDUFB9, PILRA, RRAGD, ZBTB38
Column: pone.0307013.s004.xlsx-Immune_cell_gene_set-Unnamed_45

Genes (13): ARHGAP30, CCL21, CD300LB, CFHR3, CFLAR, CTSZ, DAPK2, ERI1, INPP5F, MMP25, NAA16, PKM, SYNM
Column: pone.0307013.s004.xlsx-Immune_cell_gene_set-Unnamed_46

Genes (12): ACAP1, ADGRE3, CD27, CHRM3, CMKLR1, CNR1, CXCL1, DPP4, HAL, RAB38, SFXN3, TRAF3
Column: pone.0307013.s004.xlsx-Immune_cell_gene_set-Unnamed_47

Genes (11): CD38, CLEC7A, CNR2, CST7, CYTH1, DAPP1, INKA2, LRRC32, NAB1, PLAU, SIRPG
Column: pone.0307013.s004.xlsx-Immune_cell_gene_set-Unnamed_48

Genes (12): CD3G, CLEC17A, COL23A1, CSF3R, CYP27B1, DAXX, EIF1, FCRL6, FFAR2, HS3ST3B1, MC5R, SMAD4
Column: pone.0307013.s004.xlsx-Immune_cell_gene_set-Unnamed_49

Genes (12): CLEC9A, COL4A4, DGKH, EIF3M, EIF4A1, HAPLN3, IL2RB, LAYN, MAK, MICA, SLC18A2, STX4
Column: pone.0307013.s004.xlsx-Immune_cell_gene_set-Unnamed_50

Genes (10): AMPD2, CD3E, COL5A3, CXCR1, DLL4, FPR1, HLA-DMB, JAK1, NCAM1, TRADD
Column: pone.0307013.s004.xlsx-Immune_cell_gene_set-Unnamed_51

Genes (11): CD22, CLTB, DAB1, DPYD, FCRL3, FPR2, HLA-DPA1, NCR2, STEAP4, VDR, VIM
Column: pone.0307013.s004.xlsx-Immune_cell_gene_set-Unnamed_52

Genes (11): BTNL8, C1orf162, CORO1A, CYBB, DLEU7, ERBB3, FRAT2, HLA-DPB1, LEPROT, NRP1, XRCC6
Column: pone.0307013.s004.xlsx-Immune_cell_gene_set-Unnamed_53

Genes (10): ATM, CXCR2, DOC2B, F11R, GCNT1, GPR27, IFI16, ITK, NIBAN3, PDCD1LG2
Column: pone.0307013.s004.xlsx-Immune_cell_gene_set-Unnamed_54

Genes (8): C5AR2, CASP3, EMP1, FCRL5, LTK, PDCD6, PTPRJ, TCL1A
Column: pone.0307013.s004.xlsx-Immune_cell_gene_set-Unnamed_55

Genes (9): CASQ1, CYBB, CYRIA, F12, FCRLA, IKZF2, NFKBIA, PRDX1, RNASE2
Column: pone.0307013.s004.xlsx-Immune_cell_gene_set-Unnamed_56

Genes (9): CD300E, CSF1, CSF2RB, FASLG, FURIN, HDAC9, MS4A2, RAE1, SETD7
Column: pone.0307013.s004.xlsx-Immune_cell_gene_set-Unnamed_57

Genes (9): BASP1, DARS1, ENTPD1, FCGR1A, GAB3, IKZF1, RAET1E, RUBCN, SIK1
Column: pone.0307013.s004.xlsx-Immune_cell_gene_set-Unnamed_58

Genes (9): DOCK9, FN1, GATM, IGSF6, NCF1, NCF4, SIGLEC7, TNFRSF18, TRIB2
Column: pone.0307013.s004.xlsx-Immune_cell_gene_set-Unnamed_59

Genes (8): ACTN4, DOCK2, EXOSC9, FSTL1, GFPT2, HK3, SIGLEC9, TMT1A
Column: pone.0307013.s004.xlsx-Immune_cell_gene_set-Unnamed_60

Genes (9): ADAM12, CCR2, EZH2, FUCA1, GPR25, KSR1, P2RY10, TYRO3, VNN1
Column: pone.0307013.s004.xlsx-Immune_cell_gene_set-Unnamed_61

Genes (9): ADCY9, CHST12, FES, GBP3, GDE1, GREM2, PTPRC, SP100, SSH1
Column: pone.0307013.s004.xlsx-Immune_cell_gene_set-Unnamed_62

Genes (9): CADM1, CLIC3, F13A1, GLS2, HAVCR1, IL34, NPL, PLAC8, TXNIP
Column: pone.0307013.s004.xlsx-Immune_cell_gene_set-Unnamed_63

Genes (9): FCER1G, FZD2, GRB2, HSD11B1, IL1R1, IVNS1ABP, NCKAP1L, NCOA4, STAP1
Column: pone.0307013.s004.xlsx-Immune_cell_gene_set-Unnamed_64

Genes (9): ACP5, FCGR3B, GASK1B, HUNK, IL7R, KIR2DL2, LST1, NEFL, TAGAP
Column: pone.0307013.s004.xlsx-Immune_cell_gene_set-Unnamed_65

Genes (8): CHST7, FGF7, HNMT, IGF2, KANK2, LGMN, PDGFRL, ZCCHC2
Column: pone.0307013.s004.xlsx-Immune_cell_gene_set-Unnamed_66

Genes (7): AICDA, CD28, FKBP4, PTGS1, RCSD1, SLC15A3, THADA
Column: pone.0307013.s004.xlsx-Immune_cell_gene_set-Unnamed_67

Genes (7): CCNA2, CD177, CD4, GLUD1, REPS1, RYR1, STAT4
Column: pone.0307013.s004.xlsx-Immune_cell_gene_set-Unnamed_68

Genes (7): CD8A, CDKN3, GM2A, NFAT5, NME8, SAV1, SCG2
Column: pone.0307013.s004.xlsx-Immune_cell_gene_set-Unnamed_69

Genes (7): CAVIN2, CLCN5, FRMD4A, GUSB, LY9, SELE, ZNF282
Column: pone.0307013.s004.xlsx-Immune_cell_gene_set-Unnamed_70

Genes (7): CD48, CRYBB1, ENPP1, IL1RN, MAGEH1, SELP, SIGLEC14
Column: pone.0307013.s004.xlsx-Immune_cell_gene_set-Unnamed_71

Genes (7): CCL3L1, FCER1A, HCST, HRH1, NOL11, SH3KBP1, SIGLEC6
Column: pone.0307013.s004.xlsx-Immune_cell_gene_set-Unnamed_72

Genes (7): CD72, FCRL4, NTRK1, PTPRCAP, SIT1, TAL1, WNT5B
Column: pone.0307013.s004.xlsx-Immune_cell_gene_set-Unnamed_73

Genes (6): CLEC5A, MYC, RARA, SASH3, SLC35B3, TFEC
Column: pone.0307013.s004.xlsx-Immune_cell_gene_set-Unnamed_74

Genes (6): ARHGAP25, ITGA4, RNF128, RUNX2, SIGLEC10, TIPIN
Column: pone.0307013.s004.xlsx-Immune_cell_gene_set-Unnamed_75

Genes (6): L1CAM, LAT, SIGLEC1, SKAP1, SORL1, TPK1
Column: pone.0307013.s004.xlsx-Immune_cell_gene_set-Unnamed_76

Genes (6): LIPA, SOX5, THUMPD2, TNFRSF11A, TRAT1, UQCRB
Column: pone.0307013.s004.xlsx-Immune_cell_gene_set-Unnamed_77

Genes (6): IL10RA, LRP1, STAT5A, TIGIT, TOX4, USP9Y
Column: pone.0307013.s004.xlsx-Immune_cell_gene_set-Unnamed_78

Genes (6): LRRC42, PAX5, STAT5B, UBA52, WIPF1, ZEB2
Column: pone.0307013.s004.xlsx-Immune_cell_gene_set-Unnamed_79

Genes (6): CCR7, ENC1, MARCO, TLR9, ULBP1, ZCRB1
Column: pone.0307013.s004.xlsx-Immune_cell_gene_set-Unnamed_80

Genes (13): B2M, BTLA, CCL16, CCL5, CD2, CD40, CXCL10, DDX4, GPR146, HLA-E, IDO1, PRF1, VSIR
Column: pone.0307013.s004.xlsx-Immune_function_gene_set-Unnamed_1

Genes (12): CD19, CD226, CD274, CD58, GZMA, HLA-A, IFIT1, LAG3, PLAT, SELP, TPO, VSIR
Column: pone.0307013.s004.xlsx-Immune_function_gene_set-Unnamed_2

Genes (12): AHR, CCND1, CD160, CD27, CD70, CD8B, CTLA4, HLA-C, IFIT2, LGALS9, TAP1, TGFBR2
Column: pone.0307013.s004.xlsx-Immune_function_gene_set-Unnamed_3

Genes (9): CD244, CD28, CXCL10, CXCL2, ICOSLG, IFIT3, LGMN, PDCD1LG2, TNFRSF9
Column: pone.0307013.s004.xlsx-Immune_function_gene_set-Unnamed_4

Genes (10): CCL14, CD274, CD40LG, CXCL13, HLA-DQB1, ICOS, IRF7, NECTIN3, PLAUR, SLAMF1
Column: pone.0307013.s004.xlsx-Immune_function_gene_set-Unnamed_5

Genes (9): AIM2, CD80, CTLA4, CXCL9, HLA-DQB2, ICOS, ISG20, TGFBR3, TNFSF14
Column: pone.0307013.s004.xlsx-Immune_function_gene_set-Unnamed_6

Genes (9): GNLY, HAVCR2, HLA-DQA2, IL11RA, MMP7, MX1, PDCD1LG2, SLAMF1, TNFSF15
Column: pone.0307013.s004.xlsx-Immune_function_gene_set-Unnamed_7

Genes (9): CCL11, GZMB, HLA-DQA1, ICAM1, LAG3, MX2, TIGIT, TNFRSF18, TNFSF18
Column: pone.0307013.s004.xlsx-Immune_function_gene_set-Unnamed_8

Genes (9): CD70, HLA-A, IFNG, IL4I1, LAIR1, MX2, RSAD2, TNFRSF25, TNFSF4
Column: pone.0307013.s004.xlsx-Immune_function_gene_set-Unnamed_9

Genes (9): CXCL9, HLA-DMA, IL12A, IL33, TIGIT, TNFRSF4, TNFSF10, TNFSF8, TNFSF9
Column: pone.0307013.s004.xlsx-Immune_function_gene_set-Unnamed_10

Genes (7): ANXA1, CXCL12, HLA-DOB, ICOSLG, IL12B, TNFRSF8, TNFSF9
Column: pone.0307013.s004.xlsx-Immune_function_gene_set-Unnamed_11

Genes (6): CXCL10, HLA-DRB1, IRF1, KIR3DL1, TLR2, TNFRSF9
Column: pone.0307013.s004.xlsx-Immune_function_gene_set-Unnamed_12

Genes (6): BMPER, CD86, HFE, PLA2G2D, PRF1, TNFSF14
Column: pone.0307013.s004.xlsx-Immune_function_gene_set-Unnamed_13

Genes (5): BMP8A, HLA-B, ITGA2, PDCD1, STAT1
Column: pone.0307013.s004.xlsx-Immune_function_gene_set-Unnamed_14

Genes (5): CXCL11, HLA-DRB5, LAIR1, MX1, TBX21
Column: pone.0307013.s004.xlsx-Immune_function_gene_set-Unnamed_15

Genes (52): AEBP1, AOC3, ASRGL1, BCHE, BGN, C12orf56, C7, CALB2, CHRDL1, CILP, CLCA1, CLCA4, CLDN9, CSDC2, CXCL3, EREG, FABP4, FBXO17, FN1, GABRA3, GRP, HAND1, HOXD10, IGF2BP1, INHBB, ISM1, ITLN1, LTBP3, MAGEA12, MGP, MMP10, NGFR, NOS2, OBSL1, PALM, PGCKA1, PGM5, PLIN4, PRELP, PTGIS, RASL10B, RORC, SCGB2A1, SERPINA1, SFRP2, SLC39A8, SPINK4, TNS1, TPM2, UCHL1, VGLL1, ZBTB7C
Column: pone.0307013.s006.xlsx-Supplementary_4-id

Paper: PMC11781745
